Paper: PMC11513831
Gene lists read by software from the paper's tables and supplementary files (Rummagene). Names were converted to human gene symbols, whatever the organism studied; row order is not kept.

Column: mmc1.pdf-4-Gene_name; mmc3.pdf-48-Gene_name
Genes (19): CXCR4 EPCAM EYA1 EZH2 FOXA2 GAPDH HAS2 HLA-B KLF4 KRT18 LIN28A NANOG NES PAX6 POU5F1 SIX2 SOX17 SOX2 TBXT
